Paper: PMC11063191
Gene lists read by software from the paper's tables and supplementary files (Rummagene). Names were converted to human gene symbols, whatever the organism studied; row order is not kept.

Column: 41467_2024_47959_MOESM1_ESM.pdf-13-gene
Genes (5): NEUROG3, FOXO1, LGALS3, SLC2A2, GCG
